Paper: PMC7517826 (part 8 of 13)
Gene lists read by software from the paper's tables and supplementary files (Rummagene). Names were converted to human gene symbols, whatever the organism studied; row order is not kept.

Column: 13045_2020_941_MOESM14_ESM.xlsx-P32-gene
Caption: BMMCs. We used Microwell-seq on three healthy donors and established the analysis pipeline (Fig. S**1**)  Additional file 14: Table S1. Marker genes of individual t-SNE map
Genes (385): CTSG, TIMP1, MYL4, HSPA5, RNASE2, GUK1, BSG, ZYX, TMEM258, HMGN3, TSPO, RPL14, HSPA1A, HNRNPU, NDUFS3, CLIC1, RNASE6, UBE2T, UBB, TKT, ATP5MC1, RPN1, CALM2, HLA-DRB1, APMAP, ARPC1B, HBA2, AHSP, ATG3, ANAPC16, RPS12, BST2, REEP5, HSPD1, HOPX, ITM2C, ITM2A, SELL, CD34, ARF4, HEMGN, MGST3, S100A12, FOS, CD99, CALM1, CD9, SH3BGRL3, PGLYRP1, NME4, MIF, HBD, TMEM14B, CFLAR, DEFA4, GFUS, CD37, HLA-DPA1, VIM, NPC2, MNDA, CMTM6, SEC11C, EMC3, LGALS1, EEF1B2, PRTN3, GLRX, CSTA, KLF6, CCNDBP1, PSAP, RPL7, SARAF, MYL12A, RPS18, UBE2C, CFD, PRSS21, EEF2, TMSB4X, SOX4, S100A6, CUTA, RPS5, MZB1, RRM2, ITGB2, GRN, TMED9, P4HB, HAGH, HEBP1, LY6E, PRG2, NPM1, GCA, MPC2, HIGD1A, CALR, GABARAPL2, CDKN3, RPL13A, RPS23, RNASEH2C, UCP2, ELANE, HLA-E, TPP1, CCT2, NME1, OAZ1, HLA-DPB1, GPX1, ALAS2, LCP1, PRDX2, MIMS2, SEC62, ALOX5AP, RPL31, RPS3A, CD14, HSPE1, CDK1, JCHAIN, SRGN, SELENBP1, S100A11, HM13, RAC1, SLC2A1, IFITM2, DBI, SELENOK, RHAG, BOLA3, HBQ1, EMB, RNH1, PDIA6, BIRC3, NAA38, SPINK2, MS4A6A, S100A4, MMADHC, NCOA4, APEX1, FTL, BLOC1S1, CXCR4, GLIPR1, PRG3, LDHB, CAP1, PET100, RPS21, TMBIM6, NUCB2, CST7, GYPE, NUDT5, TMEM59, RPS7, MGST1, ATP5MC3, BLVRB, FKBP11, CCNI, DDX17, YWHAQ, NARF, CA1, PRSS57, GYPA, LYZ, DUSP1, RAD23A, ZFP36, EIF1AY, SUB1, SLC25A39, TAGLN2, GNAI2, NDUFB9, HSP90AA1, LST1, CA2, MT2A, PLAC8, LAPTM5, SPCS3, HLA-DMA, UROS, ARL6IP1, APLP2, CFP, ARPC5, HLA-DQA2, HINT1, TXN, HERPUD1, RPL18A, CD44, HBA1, ACTB, RPL3, S100A9, SEC61G, RPS6, CALCOCO2, RPL34, TK1, RPL36AL, BTF3, CSF3R, CPVL, DAZAP2, CD59, TPT1, CD52, PRDX1, NKG7, RPL10A, BPI, TXNIP, SMIM24, ANXA1, SPN, HMGB1, HLA-A, RPL26, ANXA2, HCST, MS4A3, CTSS, RPS3, SPARC, PGD, FBXO7, CANX, IGFBP7, CAT, HSP90B1, VCAN, PPIB, RPL19, LMAN2, CNIH4, TMSB10, CISD2, MPO, GYPC, MRPL33, SOD1, TYROBP, EVI2B, AQP1, B2M, ENO1, EPX, CKS2, SSR4, TMEM147, RPSA, CD74, CKLF, SPCS2, IGLL1, RAN, HLA-C, RPL13, S100P, TNFSF13B, RAB13, SRI, RABAC1, EMP3, CHI3L1, CITED2, ANXA5, NUSAP1, CNPY3, RPL4, GYPB, SNCA, AZU1, SVIP, TPSB2, S100A10, EIF1, HLA-DRA, RPLP0, HLA-B, CLC, IFITM3, SAT1, RGL4, TUBB4B, TFRC, TSC22D3, ANXA3, RAB27A, RPL5, UROD, SERPINB1, DERL3, S100A8, RPS2, TUBB, CEACAM6, PTTG1, SPCS1, FKBP2, CORO1A, HSPA8, FIS1, RPL35A, ACTG1, RNF5, STMN1, BNIP3L, GRK2, HBM, AURKAIP1, PLPP5, PTMA, RPS15A, RPS27A, HMGB2, MANF, HTRA2, LXN, FTH1, HLA-DQA1, RPS25, MYDGF, SLC4A1, ARHGDIB, HMBS, TMED10, STMP1, MT-ND3, PRDX5, COTL1, RPL32, KDELR2, HMGA1, TMEM123, PCMT1, ISG20, C1orf162, CTSB, LTA4H, ADISSP, ITM2B, CD53, RPL10, NHP2, TUBA1B, SSR3, DPM2, LY86, CST3, GPR183, FCER1G, ERGIC3, HBB, ZFP36L2, SDF2L1, TMEM14C, BTG1, TPM4, SLC25A37, SAMHD1, XBP1, RNASE3, OAT, ACP1, RPL36, DEFA3, PRDX4, CD63, CD27

Column: 13045_2020_941_MOESM14_ESM.xlsx-P33-Unnamed_0; 13045_2020_941_MOESM14_ESM.xlsx-P33-gene
Caption: BMMCs. We used Microwell-seq on three healthy donors and established the analysis pipeline (Fig. S**1**)  Additional file 14: Table S1. Marker genes of individual t-SNE map
Genes (271): TXN, S100A11, CFL1, MYL6, AZU1, SLC40A1, HP, MYDGF, RHOA, BLVRB, RPL41, CCND3, CEBPA, C5AR1, CAPZB, FCER1G, SDCBP, HBB, CD53, FCN1, FXYD5, PKM, MT-ND3, TPM4, HLA-DPB1, CDA, HSPE1, SERPINB1, CAPG, GNLY, FTH1, CFP, BPI, DUSP1, GAPDH, IGLL1, VIM, ACTR2, S100A4, CNN2, RPS25, ELANE, PSME2, RAB27A, TIMP1, RPS4Y1, APMAP, NDUFB1, LAPTM4A, HBA1, S100P, GSTP1, CLEC11A, MMP9, PSMB3, PPIA, B2M, CD14, EIF2S2, PFN1, FOS, ITM2A, ACTB, MYL12A, EMB, RTN3, ANXA2, YWHAB, XRCC5, CD52, MS4A3, SEC61B, NDUFB9, PYGL, FTL, SOX4, CLIC1, OAZ1, S100A9, PSME1, GCA, PSAP, LTB, HBA2, HMGB2, HLA-C, HLA-DRA, ARPC2, CAMP, RPS27, CD36, LAPTM5, ITGB2, PRTN3, DBI, LTF, PRDX5, ANXA3, RGS19, CYBA, GNAI2, RAB31, ZFP36, CD37, MARCKSL1, UBC, ITGAM, SLC75A1, GATA2, ID2, NCF4, MS4A6A, NFKBIA, HLA-DPA1, MCEMP1, CD24, TYROBP, OLR1, GMFG, HLA-DRB1, HCST, DAZAP2, CAT, CTSS, CMTM6, PLEK, MPO, HMGN2, SET, LGALS1, CD74, IFITM2, S100A6, KLF6, NPC2, ZYX, SELL, TPSAB1, SH3BGRL3, LDHA, BTG1, COTL1, COX7A2L, ADISSP, HSP90AA1, C1orf162, HSPA1A, NKG7, MYH9, JUNB, RAN, CTSG, ATP5F1E, FBL, PGLYRP1, NCOR2, HCLS1, COX8A, SPI1, CPVL, ATP5MJ, ANXA1, RNASE3, SRGN, HLA-A, SVIP, NOP53, ARPC5, LMO4, GRN, SYNGR1, CDK6, CALM1, FGR, HPGDS, PPT1, ARPC3, SERP1, ANP32A, FKBP1A, CST7, HLA-E, LCP1, SPN, TUBA1A, MNDA, TKT, EMP3, SNRPG, YBX1, SAT1, PCBP1, HNRNPH1, CORO1A, ARPC1B, HNRNPDL, CTSB, MMP8, RNASE2, RPS18, STOM, RPL24, CAP1, H2AZ2, P4HB, GSTO1, CTSD, TMBIM6, CCL5, TPP1, TMSB4X, PADI4, PLBD1, ARHGDIB, RGL4, AP1S2, PRDX1, CYBB, TSPO, DUT, ACTG1, LYZ, RPL23A, LSP1, LST1, ATP5MC3, CITED2, CSTA, GPX4, TXNIP, CD63, SAMHD1, TCN1, SERPINA1, VCAN, RAC1, HLA-B, POU2F2, SERF2, IGFBP7, EEF1D, CFD, NDUFB4, S100A8, RPS7, CSF3R, PLAC8, FYB1, IL32, NUCB2, MSRB1, TPT1, SLC25A5, TENT5A, ATP6V1F, NAP1L1, S100A10, ALOX5AP, MGST1, OST4, RHEX, MIF, H2AZ1, LITAF, HSPA5, UBE2D3, CST3, HLA-DQB1, EVI2B, NPM1, S100A12

Column: 13045_2020_941_MOESM14_ESM.xlsx-P34-Unnamed_0
Caption: BMMCs. We used Microwell-seq on three healthy donors and established the analysis pipeline (Fig. S**1**)  Additional file 14: Table S1. Marker genes of individual t-SNE map
Genes (204): COPE, HSPA8, GPX4, ATP5MC3, SSR2, RPS13, RPS23, S100A11, AZU1, TNFRSF17, CEACAM8, PLPP5, MMP8, RPS27A, SERF2, RPL36A, ATP6V0E1, LTF, UBE2K, SUB1, ACTG1, SDF2L1, RPS10, RPS24, PABPC1, NDUFA2, TMEM59, PTTG1, PSMD6, NDUFB9, LST1, RPLP0, GCA, ROMO1, XBP1, FKBP11, ATP6V1F, CA11, FCER1G, GMFG, SPCS2, LDHB, ITM2C, TOMM7, CD38, FTL, GAPDH, MZB1, CYBA, HSP90B1, DSTN, EEF1B2, SEC11C, SERP1, ATP5PF, RSL1D1, SF3B6, PPIB, PGLYRP1, PFN1, ISG20, BNIP3L, NUCB2, DERL3, ERGIC3, S100P, IFITM2, FKBP2, ALDOA, RPL37A, PRDX4, TPM3, CORO1A, RPL7, HNRNPA2B1, HSPA5, KDELR2, SRGN, TXNDC15, COMMD6, RNF7, ANXA11, RPS4Y1, TPD52, RPS6, HSBP1, TUBB1, BSG, RPL41, UBB, ALOX5AP, MFF, SSR4, RPL15, TYROBP, MGST1, DEFA4, ELANE, RPS21, LCN2, OSTC, HLA-C, ZNF706, HLA-A, RPS18, JCHAIN, SPCS1, ATP5MC2, RPS17, TSPO, HBA1, RETN, MYL12A, LAPTM5, HNRNPA1, MS4A3, RPL26, RPS14, SSR3, RPL35, FAU, ATP5ME, BPI, MNDA, PLAC8, GSTP1, COXFA4, SEC61G, RPS3, MT-CO1, SLC25A3, NOP9, RNASE3, TMBIM6, RPL34, RPS25, DAD1, RPN1, MT-CYB, RHAG, EEF1A1, SLC4A11, MT-CO3, H3-3B, RPL31, S100A12, RNASE2, FCN1, LYZ, NOP10, BUD31, HBA2, RPL27, TMED9, CD63, AIF1, COX4I1, PRTN3, HCST, CST7, TPI1, MYL6, DEFB1, CD52, CSTA, CHCHD7, PCBP1, GNG5, CDA, SEC61B, RABAC1, CD74, RPL27A, SLC25A5, ATP5F1E, EAF2, PSME2, CAMP, POLR2L, MANF, TMEM258, CTSG, PSMC6, TXN, RPL19, RPL39, MPO, PGK1, RPL37, ANXA1, CLIC1, RPLP1, MYDGF, UBC, RGL4, ANXA3, RPS7, RPS9, ARPC3, PKM, ISCU, TRMT112, ARPC2, HERPUD1

Column: 13045_2020_941_MOESM14_ESM.xlsx-P34-gene
Caption: BMMCs. We used Microwell-seq on three healthy donors and established the analysis pipeline (Fig. S**1**)  Additional file 14: Table S1. Marker genes of individual t-SNE map
Genes (254): MZB1, RPS14, BNIP3L, ATP5F1E, FAU, IFITM2, PTTG1, UQCR10, ELOB, UQCRH, B2M, S100A8, CTSG, TMBIM6, SPCS1, MNDA, SEC11C, RPL12, ALOX5AP, ATP6V1F, GYPB, HBA1, PSMC6, RPL34, UBL5, ITM2C, UROD, SSR3, CORO1A, LYZ, ARHGDIB, TPM3, RPL37, NOP10, ATP5MJ, RPS3, ATP5MC2, GMFG, HEMGN, LCN2, GCA, EEF1B2, EEF1A1, PLAC8, RPL36A, HBD, CHCHD7, HSPA5, COX7A2, GAPDH, TSPO, COMMD6, PABPC1, CST7, RPL27, CYBA, PSMD6, RPL35, UBB, SLC25A5, TYROBP, PCLAF, TPI1, TPD52, AZU1, OSTC, HNRNPA2B1, DEFA3, RPL37A, FCN1, GNG5, HBM, SUB1, ZNF706, TOMM7, MGST3, HLA-B, TRMT112, RPS27A, RPS21, CSTA, GYPA, RPS28, S100A6, CEACAM8, BUD31, SPCS2, RPS18, MGST1, BSG, TNFRSF17, S100A9, RPLP1, POLR2L, CD63, PRTN3, LDHB, MYDGF, ALDOA, SNRPG, PGK1, ROMO1, TMEM59, COX4I1, SLC4A1, PKM, CD38, CAMP, ANXA1, RPS26, HSPA8, RNASE2, RPL41, RETN, PGLYRP1, ISG20, S100A12, COX7B, SRGN, ATP5PF, GYPC, GPX4, HCST, RPS4Y1, PPIB, MT-ND2, RPL15, HSP90B1, DSTN, H3-3B, RSL1D1, RPS6, FTH1, MPO, ARPC3, HLA-C, TXNDC15, MMP8, ATP5MF, RPS23, HBA2, XBP1, FTL, RPN1, PSME2, ANXA3, RNF7, ELANE, TMEM258, CFL1, RPL26, NDUFB9, RPLP0, S100A11, S100P, NDUFA2, SLC25A3, KDELR2, AHSP, RABAC1, CALM2, CA1, MT-CO3, COXFA4, FKBP11, AIF1, RPS25, RPL19, DEFA4, NUCB2, RNASE3, RPS7, MANF, RPL39, COPE, SSR2, DAD1, ATP5ME, ACTB, CDA, SERP1, CA2, RPS9, EAF2, DERL3, MFF, HMGB1, H2AZ1, UBC, SLC25A39, SEC61B, RPS17, MYL12A, BLVRB, PCBP1, CLIC1, BPI, SERF2, PTMA, LTF, RBX1, ATP5MC3, ISCU, HERPUD1, RPL28, TUBA1B, CD74, HMBS, PFN1, RGL4, HSBP1, RPS24, LAPTM5, ERGIC3, RAN, RPL27A, SEC61G, RHAG, RPL7, PSMA7, HNRNPA1, RPS10, JCHAIN, FCER1G, COX6C, LST1, ARPC2, SDF2L1, TXN, RPL31, MT-CO1, HLA-A, PPIA, MYL6, TMED9, TUBB, HMGB2, OST4, SSR4, ACTG1, GSTP1, ATP6V0E1, FKBP2, SF3B6, PRDX2, RPS13, CHCHD2, PRDX4, TMSB4X, ATP5IF1, MT-CYB, CD52, PLPP5, MS4A3

Column: 13045_2020_941_MOESM14_ESM.xlsx-P35-Unnamed_0
Caption: BMMCs. We used Microwell-seq on three healthy donors and established the analysis pipeline (Fig. S**1**)  Additional file 14: Table S1. Marker genes of individual t-SNE map
Genes (166): HNRNPU, RNASE3, FTH1, PRG2, GLIPR1, LTF, DEFA4, STOM, PRDX5, DUSP1, ITGB2, PRG3, S100A10, SERPINA1, RAC2, BLVRB, LYZ, GNAI2, HBD, RPL31, SLPI, RAB7A, AIF1, CHI3L1, PGD, HBG2, RHAG, HMGB2, CA1, ARPC3, S100A12, TKT, BTG1, CST3, PGLYRP1, SERPINB11, S100P, NDUFB9, EMB, LST1, XRCC5, EMP3, CYSTM1, LAPTM5, ARPC1B, NAA38, FCER1G, CTSS, S100A9, CITED2, EPX, MMP8, SNRPD1, HLA-E, YWHAE, CLEC12A, CXCR4, HLA-C, HLA-DRB1, HP, HLA-DPB1, GLRX, CTSB, HLA-DPA1, SSR4, PSAP, MACROH2A2, CEACAM6, S100A6, GYPC, FOS, GPI, CLC, MS4A3, CAMP, VSTM1, GYPB, TMED9, ITM2B, AHSP, RETN, CARD16, S100A11, HSPA5, TSPO, SLC4A1, LSM7, SH3BGRL3, SOD1, MS4A6A, DEFB1, CD53, COTL1, UCP2, B2M, GRK2, S100A4, RUNX1, HSPE1, MNDA, TXN, SAT1, LDHB, MPEG1, FTL, LGALS2, FBXL5, CD14, HSP90AB1, FGL2, CAT, LGALS1, CD24, RPS27A, CCT3, ALAS2, GCA, TMBIM4, SLC25A3, PRSS57, UBA52, CA2, TSPO2, HLA-DRB5, PPIB, C1orf162, HLA-DRA, ANXA2, CALR, MSRB1, GRN, MT-ND3, LTA4H, FCN1, S100A8, RPL37A, ANXA3, P4HB, UGP2, HBM, BPI, GLUL, ITGAM, TYROBP, CD74, SAMHD1, NDUFC1, HSPB1, UROD, OLFM4, APMAP, RPS18, HLA-A, PRDX2, PCMT1, ATP5F1E, QPCT, HMGA1, VCAN, SELL, RGCC, CD52, CAP1, LCN2, ALOX5AP, PSMB7

Column: 13045_2020_941_MOESM14_ESM.xlsx-P35-gene
Caption: BMMCs. We used Microwell-seq on three healthy donors and established the analysis pipeline (Fig. S**1**)  Additional file 14: Table S1. Marker genes of individual t-SNE map
Genes (196): DEFA3, RETN, RPLP0, ITM2B, TMBIM4, FTH1, RPS4X, CAP1, HBM, S100A6, HLA-DPA1, VCAN, CLC, B2M, PRDX5, HNRNPU, NPM1, CYSTM1, ELANE, PPIB, ITM2A, PGLYRP1, MACROH2A1, HBG2, CA1, SRGN, ITGAM, CXCR4, CTSB, UBA52, PCMT1, AHSP, TYROBP, ALAS2, DEFB1, CARD16, BTG1, ARPC3, RAB7A, HLA-E, HBA1, RPSA, BLVRB, GCA, TSPO, C1orf162, SLPI, S100A8, CLEC11A, DUSP1, CLEC12A, TMED9, FTL, ANXA3, GLRX, HNRNPA1, CA2, RGCC, GLIPR1, NDUFC1, HLA-DRA, S100A11, ALOX5AP, HBB, HINT1, LTA4H, S100A4, AIF1, STOM, PLAC8, ITGB2, HBD, HLA-C, SERPINB1, HSPB1, LST1, LTF, MPO, YWHAE, CEACAM6, CAMP, UROD, GLUL, OLFM4, CD74, HBA2, EMB, RPS27A, MS4A6A, GRK2, S100A12, QPCT, P4HB, SAT1, CST7, CD14, CALR, SAMHD1, RPL37A, LCN2, GRN, ARPC1B, SLC4A1, PGD, SLC25A3, ANXA2, RAC2, EPX, FBXL5, PRG3, DEFA4, FCER1G, STMN1, GYPC, NUCB2, APMAP, UCP2, NDUFB9, S100P, CST3, HSPE1, LAPTM5, S100A9, HSPA5, HLA-A, FCN1, PRDX2, CAT, PRSS57, S100A10, CHI3L1, NAA38, MS4A3, LGALS2, MNDA, CCT3, MIF, FGL2, CD99, CTSS, MSRB1, RNASE3, TKT, UGP2, HLA-DPB1, HSP90AB1, MT-ND3, PRTN3, SOD1, HLA-DRB1, SH3BGRL3, MPEG1, RNASE2, SSR4, CTSG, VSTM1, HMGB2, HSP90B1, AZU1, HLA-DRB5, COTL1, CITED2, MMP8, SELL, CFD, RPS18, RPL3, GNAI2, LSM7, PTMA, PSAP, RUNX1, LDHB, LGALS1, CSTA, EMP3, GPI, GYPB, RPS5, HP, CD24, TXN, SNRPD1, EEF1B2, CD53, ATP5F1E, FOS, XRCC5, RPS8, BPI, PSMB7, SERPINA1, PRG2, HMGA1, CD52, LYZ

Column: 13045_2020_941_MOESM14_ESM.xlsx-P36-Unnamed_0
Caption: BMMCs. We used Microwell-seq on three healthy donors and established the analysis pipeline (Fig. S**1**)  Additional file 14: Table S1. Marker genes of individual t-SNE map
Genes (777): PPA1, EIF3D, FCN1, RPL4, SUB1, NDUFC2, CD59, S100A11, MCM7, TIMMDC1, CYBB, HSPE1, COX7B, MRPL21, RPS26, HBD, MPP1, ILF2, AKR1C3, JTB, BST2, FADS2, SLC25A32, EAF2, RPS15A, EMC3, RBM17, RAB5IF, APEX1, TMA7, RAD51C, RPF2, FRG1, MT-ND3, MMP8, PLAC8, MYB, MCEMP1, GYPC, OAZ1, ATG3, VDAC3, HLA-DRA, DEK, CIRSR, MRPL42, MAGOH, LSP1, STRAP, MRPL41, RPA3, CIAO2B, AMD1, ACTB, SRSF7, HNRNPD, FTH1, DPM1, PSMA4, RPL8, CD37, HMBS, CCT7, S100A10, SKIC8, GTF3A, CEBPD, CEACAM8, HSPD1, CMAS, MPC2, CSTA, VAMP8, PTGES3, SPN, PPP1CA, NIFK, MRPS17, HSPB1, ACTL6A, PCCB, TRA2B, NDUFV3, TRAPPC1, CKS1B, TMSB4X, PGLYRP1, CSE1L, NOP10, ERH, RPS27L, EIF5B, NOP56, LXN, POLR2K, MACROH2A1, HIGD2A, RGL4, RNF5, MRPL9, CSTB, SNRPB2, RPS24, PRPF19, RUVBL2, ZNF428, NDUFAB1, ZC3H15, DECR1, IFITM2, PABPC4, ENY2, CFP, CD14, FGL2, CLNS1A, UBE2N, SEC62, YBX1, VTA1, CEBPB, PSMB11, RPS3A, CKAP4, UBC, ACP1, SPCS1, PSMG1, UCHL3, ADD1, TPM1, RPL7A, TXNL4A, PSMA7, SELENOF, EIF1, RPL37A, TENT5A, SERP1, SLC39A3, CACYBP, CENPW, TYMP, CNRIP1, BRK1, B2M, RFC4, PRSS57, POLR1H, NDUFB6, HLA-DRB5, HLA-DPB1, PYGL, NDUFV2, MRPS21, ITGB2, CDKN3, ANP32B, LGALS2, CKS2, ARRB2, TSG101, FDPS, HNRNPA3, SRP14, SPI1, CHCHD1, ECI1, RGS19, PSMC4, TXNL1, METTL9, ZNF207, FH, TYMS, RNASET2, RPL3, ARG1, ASAH1, CFD, MRPS12, CYC1, LMAN2, NDUFS4, MORN2, EIF1AY, HPS1, RGS2, CA1, TMEM14B, CPNE3, UBE2V2, INTS11, MRPS18C, GRSF1, BUD23, HAT1, MRPL13, DRG1, CCT6A, MT-CO3, ARPC1B, CTSS, GSN, PRDX3, MPST, NUCLEOLIN, DUSP1, CEACAM6, GFUS, ACADM, EIF4E2, RSL24D1, HSPA1A, CD164, RANBP1, RPL24, HLA-DMA, DNAJC15, LDHA, TLE5, RPL22L1, NUTF2, HLA-DPA1, ESD, RPS10, CXCR4, NME4, SDHC, EMB, SET, SNRPF, CTSW, BEX1, NDUFB4, TIMP1, EMP3, EIF5A, TK1, TMEM14C, CISD2, EVI2B, TXN2, SNRPC, CTSD, SOX4, OCIAD1, SSR4, IFT25, CCT8, MRPS18B, KARS1, PGP, GET3, BASP1, COX6C, TKTL1, MRPL20, PSMB6, TRMT112, COX7C, GSTM3, COMMD3, NDUFB8, MRPL27, BIN2, NGDN, SMC4, HMGA1, CDK1, RPL26, CD244, S100A4, KPNB1, UBE2A, MRPL2, PPT1, RPL27A, EEF1D, DUSP6, TOP2A, CLCN4, S100A9, PSENEN, RAC1, HNRNPDL, HBM, RPL38, ATP5PO, UROD, HSPA8, C14orf119, DNAJA1, NACA, SLC3A2, GNAI2, DKC1, RPLP1, KLF1, MRPS5, GNAS, CAP1, RPS13, GFI1B, APOC1, MYH9, SUMO2, PTMA, CD36, TCP1, TMED9, CDA, CYCS, MS4A6A, SON, EIF4A3, LSM2, NHP2, MRPL15, MIMS2, ZYX, RPL14, SNU13, NCF4, CD82, TMEM59, ALDH1A1, GNG5, TMBIM1, ETFB, LYAR, MRPL12, NDUFA8, DBI, RPS16, AHNAK, XRCC6, EIF3H, IFI27, TIMM21, RPS2, HLA-C, RRM2, PSME2, RPL37, SLC25A53, BST1, SLC75A1, LAMTOR1, KCNH2, SKP1, CLIC1, ICAM4, RAC2, RPL7, GLUL, LTA4H, SNRPG, PSMB5, DNAJC19, HLA-E, MGST1, CCT3, GLRX, MGST3, HNRNPA2B1, SRSF3, FIS1, ANXA3, TMEM50A, IMP4, NDUFB9, PLP2, MAP2K2, RPL23, DDX18, GLRX3, CCT2, NUCKS1, CRBN, ATP5ME, RBM3, CST3, MRPS16, ATP5F1C, ATP5PD, OAZ2, YBX3, MTLN, MRPS7, VCAN, LAGE3, UBE2C, TAF9, MT-ATP8, ENO1, PPP2CA, NDUFS6, RBM8A, LRRFIP1, NUDT1, PSMC2, RAN, GTF3C6, CNBP, RGCC, SRSF5, MRPL3, NCF2, CD99, AP2S1, LUC7L3, SRSF2, YWHAE, APOBEC3C, FCER1G, PCLAF, COPS3, XPO1, ANAPC11, RPSA2, HES6, ATP6V0E1, DRAP1, PTTG1, TYROBP, ACOT13, GPX1, LSM1, PPIA, MYL6, NDUFAF3, RBIS, MRPL33, CBX5, CLEC11A, MRPL52, SPINK2, MTDH, LSM5, SNX3, DENND10, PTRHD1, EMG1, ANKRD12, ITM2B, PDIA6, SSBP1, SOD1, SLC25A39, HK1, MRPS30, SNRPD3, RPL13A, EIF1B, MSRB1, PCMT1, ECHS1, NME3, REXO2, TSLIG1, BOLA3, ACTN1, CBX3, HNRNPAB, RPL6, CALR, EDF1, LSM3, MED4, SCNM1, RPL18A, GLIPR1, SLC43A3, CDK4, SNRPD2, TUBB4B, SNAPIN, LY86, STOML2, FCGRT, DPY30, ATP5IF1, HSP90B1, CTSB, ALAS2, CPVL, HNRNPR, SNRPE, TXNDC17, PRELID1, HLA-B, SUMO3, ANXA11, RNASEH2B, DDX39A, SIVA1, MNDA, RSL1D1, GADD45GIP1, PKIG, PSAP, NDUFA6, HNRNPU, PSMA3, ISCU, PCNA, JUNB, ATP5MC1, SAMHD1, CCL5, IL32, RNASE6, SH3BGRL, AKR7A2, PCNP, MYL12A, PDCD6, MPEG1, TIMM10, IMPDH2, MRPL14, RPS15, CAPG, LGALS1, PEBP1, PILRA, APMAP, BRI3, SEC13, NPC2, TKT, DNAJC9, RHEB, BAX, TIMM13, NDFIP1, METAP2, BANF1, HNRNPK, RFLNB, SERPINB11, ATP5F1B, HAX1, SLC25A51, TUFM, CD74, NDUFB11, CTSA, NOP58, SNRPD1, XBP1, EIF2S1, HAUS1, MRPL35, SLBP, ANXA5, GLO1, TPGS2, AIF1, BCS1L, BLVRB, RBMX, BCCIP, FOS, TRAPPC2L, GNLY, RPL21, RPS29, TUBA1C, CALM2, FUS, CALM3, RHAG, LGALS3, MRPS15, SERBP1, VDAC1, HCLS1, CLTA, APLP2, HBG2, TNFSF13B, COX6A1, HCST, DDX1, CCL23, TXNIP, SRP9, PSMD1, MICOS10, UBE2T, TMSB10, AHSP, SVIP, EI24, TBCA, TOMM40, SS18L2, NME1, ARMC1, NFE2, METTL5, COPS7A, ARL2, TERF2IP, PSMD3, ARL6IP5, PA2G4, CD53, DHRS7B, IRF2BP2, COTL1, CARD16, CCT4, ZNRD2, CHCHD2, ATP5PB, JPT1, PPA2, SSB, MRPS33, LAT2, CDK2AP2, EIF3M, STING1, SEPTIN7, NAXE, RAB31, PLD3, HLA-DQB1, GYPA, AP1S2, KGD4, PDCD5, TSN, SLC44A1, SERPINB12, SELENOP, NDUFAF8, NIPSNAP2, UBE2I, PADI4, PLSCR1, HNRNPA0, GYPB, ATP5F1D, SSPN, VPS29, PSMA5, TOMM22, ETFA, NDUFA12, LSM4, PYCARD, ZFP36, DUT, GATA1, HBG1, CD68, RPL41, NDUFC1, LST1, BORCS7, SCFD1, CCT5, FBXO7, STOM, POLR2J, MEA1, PABPC1, MORF4L1, PGD, CHMP2A, CMSS1, DNPH1, RTCB, NDUFS3, PRDX1, TMCO1, DDX5, EIF4A2, TCN1, RAB27A, PARK7, TSPO, TFRC, PHB2, GZMA, ITGAM, ALOX5AP, ARPC3, RNF130, ARL6IP1, FGR, LIMD2, SERPINA1, PRDX2, TMEM176B, SF3B6, RPL39, AURKAIP1, NDUFB3, ARPC2, HLA-DRB1, FTL, MAD2L1, S100P, ANXA2, DTYMK, COXFA4, CUTA, PGRMC2, PSMD6, MKKS, SLIRP, SAT1, COX14, MCTS1, IL2RG, MBOAT2, ELOC, CKLF, CANX, ATP5MC3, TPRKB, SMDT1, SCPEP1, ARF1, LYZ, CD52, APRT, PSMC3, ESF1, POLR2I, MS4A3, SMIM1, MRPL57, CCND3, CLCN5, GMNN, SH3BGRL3, RPL19, MRFAP1, SNRPB, MT2A, GSTP1, HPRT1, RPL36A, LCP1, NUDC, S100A6, PSMA2, VPS26A, SELENOH, GLRX5, LRRC59, CA2, GRN, EIF3I, HSP90AA1, LAPTM5, PPDPF, PFDN5, HCK, COX7B2, CTSC, MAF1, MDH1, SLC25A31, VSIR, MORF4L2, NOP53, TXN, HMGB3, S100A12, DEFB1

Column: 13045_2020_941_MOESM14_ESM.xlsx-P36-gene
Caption: BMMCs. We used Microwell-seq on three healthy donors and established the analysis pipeline (Fig. S**1**)  Additional file 14: Table S1. Marker genes of individual t-SNE map
Genes (886): FCER1G, SRSF3, RFLNB, RPL11, CD82, CA1, VAMP8, MGST3, SRGN, CYC1, ECHS1, PSMC4, TMEM14B, HBD, RFC4, SRP14, ACTL6A, SRSF2, STMN1, RPS21, COX6A1, RPL23A, POLR2K, SNAPIN, CFL1, HNRNPA3, BPI, SSR4, GRSF1, SVIP, B2M, S100A11, LSM2, CHCHD1, CEACAM8, CNBP, RPS17, MRPL21, POLR2I, BEX1, HNRNPA2B1, HBA2, CHMP2A, NDUFAB1, AHSP, MEA1, CD164, STOML2, FTH1, RRM2, MNDA, ISCU, DUSP1, SNRPG, STRAP, HES6, IFT25, COPS7A, HBG1, FUS, NIPSNAP2, UCHL3, ZYX, FRG1, MORN2, MDH1, LAPTM5, VDAC1, RPL23, ACTB, CLTA, HAT1, RAN, DNAJC9, TXNL1, BOLA3, RPL32, TSPO, MPEG1, ARG1, PDCD5, CCL5, LSM5, FCGRT, HSPA8, EMG1, KLF1, S100P, RPS15A, PSENEN, SLC43A3, XRCC6, APOBEC3C, RSL1D1, NFE2, MT-ND1, RPL3, RPL15, RPS2, RPL18A, MACROH2A1, CST3, MRPL15, RPL27, TFRC, ACP1, PDIA6, NCF4, DNAJC19, ZFP36L2, TLE5, CKAP4, S100A4, CALR, RPL5, GCA, NKG7, CCT3, ENO1, GLIPR1, RAB5IF, PSMG1, NME4, S100A12, HNRNPC, CBX3, SCNM1, DEFB1, RPL41, ASAH1, CDK1, SSB, EIF2S1, MYB, MRPL57, PRPF19, PSMD3, PRELID1, RPL37, NOP10, DECR1, JTB, MRPS5, FH, VDAC3, PTTG1, NUCLEOLIN, NOP53, S100A9, SON, CALM1, MRPL3, SCPEP1, CYBB, BST1, LAGE3, GATA1, UQCRQ, CALM2, CST7, RPL4, RPL31, IFI27, CBX5, RPS15, ARPC5, COX7B, RPL18, CAPG, ZFP36, RPS11, DPY30, SPN, TYMS, PSMC2, CISD2, MRPL42, PFDN5, MTLN, LDHA, PPA2, CTSD, NUDC, NDUFS3, HMGB3, TMA7, HLA-DRA, SLC44A1, COX5A, PLD3, TRAPPC1, PLAC8, RPS10, AURKAIP1, HNRNPAB, DUT, ITGAM, LMAN2, DNPH1, ARL2, PKIG, RPS4X, UBE2C, NPM1, SCFD1, PTRHD1, SLIRP, NDUFC1, BLVRB, CCT2, BRI3, GMFG, ARPC3, DPM1, PGLYRP1, RPS26, RPL8, UBE2N, RPS9, HLA-E, PPIA, HSPB1, KPNB1, MS4A3, DDX39A, MTDH, HNRNPDL, RPS7, BORCS7, NDUFS6, PPP1CA, TMSB4X, RACK1, MRPS7, SLC75A1, NOP56, TMEM59, DBI, YWHAE, ZC3H15, EIF4E2, COPS3, RGL4, RPS27, CEACAM6, HSP90B1, LAMTOR1, CANX, DTYMK, XPO1, CCND3, TIMMDC1, RAB31, RPL35, MBOAT2, PSMA5, CYCS, SELENOF, MYL6, PSMA2, BRK1, HNRNPU, SERPINA1, C14orf119, MT2A, SPI1, PCLAF, TRAPPC2L, PHB2, HMGN1, CD74, RPS16, NDUFB11, RPS14, CCT6A, PSMB6, TXN, CDK4, NDUFA6, SOD1, FKBP1A, SNRPF, RANBP1, RPL34, EAF2, CNRIP1, AIF1, ESD, LSM1, RPS3, STING1, NAP1L1, GSTM3, ESF1, SF3B6, RPL24, LSP1, NUTF2, NUCB2, ATP5PB, DDX5, EI24, NDUFV2, TK1, CSTA, RPS12, METTL9, STOM, MAGOH, LDHB, ELOC, GNAS, DNAJA1, ARF1, TMSB10, MT-ND2, AP2S1, IFITM2, GLUL, FADS2, METTL5, GLRX5, HMGB1, OAZ1, DKC1, PSMD1, MORF4L1, TIMM10, MRPS16, VTA1, MGST1, TOMM40, GMNN, CCT7, RPS28, CD14, ITGB2, BCS1L, HCST, MAF1, SEC13, RGS19, GLO1, MPO, CPNE3, SMDT1, COXFA4, AKR7A2, CARD16, FOS, NME3, VCAN, SLBP, BANF1, RPL7, LRRFIP1, ACTN1, TOMM22, TRA2B, PRTN3, FGR, RBMX, KCNH2, SMIM1, COMMD3, PCMT1, TIMM13, SSBP1, HNRNPR, PCCB, EEF1B2, RPL37A, RPS19, MRPL27, EMP3, PABPC4, GPX1, DEFA3, HLA-B, RPS4Y1, HSPD1, SERPINB1, CD24, GTF3C6, ATP5MC2, SEC62, COTL1, ITM2B, H2AZ2, RPS8, APOC1, SNRPD2, EIF1B, MKKS, POLR1H, DEK, NHP2, ARL6IP5, TUBB, PGD, IL32, EIF5B, LY86, RETN, GZMA, CD36, MRPL2, ANAPC11, ZNF207, PSMA3, YBX3, UBE2V2, MRPS21, TRMT112, MRPS12, HBG2, APMAP, LIMD2, HSP90AA1, HCK, MRPS33, RPS5, HAX1, CTSB, SUMO3, RPS23, CKS2, POLR2J, TBCA, RPS3A, NCF2, NDUFAF3, RPL28, CA2, RSL24D1, JPT1, RPL12, TOMM7, NDUFB6, IGFBP7, ANXA1, EIF3I, SOX4, MT-CO3, RPLP0, NME1, MPP1, TUBA1B, MMP8, PA2G4, ADD1, RPS27L, EEF2, RAC2, MYH9, PPA1, RPS13, EMB, NDUFB3, PPDPF, RGS2, TYROBP, P4HB, AMD1, NDUFB4, RPLP2, MPST, UBC, MRPL33, MYL12A, MICOS10, EDF1, EEF1A1, MRPL14, CTSC, IRF2BP2, BCCIP, LYAR, CSTB, CEBPD, RPSA, ATP5PF, RPL35A, BUD23, COX14, ATP5F1B, RPL21, NACA, EIF5A, CTSS, RPS27A, COX7C, MRPL13, MRPL52, RPL6, UBE2I, PPT1, TYMP, CTSW, GSTP1, ATP5MC3, OCIAD1, MRPL9, PSMD6, HLA-DPA1, RPL38, PPP2CA, SLC25A3, HINT1, HLA-DQB1, HIGD2A, EIF1AY, LGALS3, RPF2, CLNS1A, LSM4, LST1, PADI4, NPC2, H2AZ1, XBP1, REXO2, NDUFAF8, MS4A6A, SELENOH, TMEM14C, TSLIG1, ATP5PD, PYGL, ARPC1B, RNASE3, PDCD6, TPM1, CPVL, NDUFA12, ARL6IP1, CDK2AP2, RPS29, ETFB, TMBIM1, RTCB, EIF1, CLC, RNASET2, PSMA7, TMEM176B, ATP5ME, RPS24, RAB27A, MAP2K2, SET, ALOX5AP, RPS25, HPRT1, RNASE6, PCNP, SUB1, ILF2, NDUFC2, GYPA, RHAG, CSE1L, UBE2T, RAC1, PTMA, GYPC, TCP1, NDUFB8, IMP4, CKLF, PARK7, IL2RG, SLC3A2, RBM17, RHEB, HLA-DMA, APRT, ECI1, CKS1B, RPL7A, MRFAP1, PFN1, KARS1, ALAS2, SNU13, BASP1, ACADM, SKP1, TIMP1, HNRNPA1, TXNL4A, TSG101, MRPS15, TERF2IP, HBM, PTGES3, MCEMP1, ZNRD2, RPS18, GLRX3, TAGLN2, TIMM21, RPLP1, AKR1C3, ATP5F1A, PSME2, HMGA1, GYPB, POMP, PSMA4, RPL27A, SRSF5, FGL2, RBX1, MRPS18C, SNX3, SLC25A39, BIN2, TPGS2, GNG5, GNAI2, MRPS30, APLP2, SDHC, TPI1, AP1S2, CRBN, FIS1, APEX1, SPCS1, NIFK, TUBA1C, FBXO7, MRPL12, HSPE1, TMEM50A, RPL26, RPL30, RPL10A, ANP32B, CFP, DNAJC15, TSN, CCL23, TMBIM4, NDFIP1, CDA, UBE2A, CALM3, RNASEH2B, RBIS, ERH, SELENOP, CD52, NDUFB9, BST2, PGP, CFD, ATP6V0E1, CD53, CTSA, AK2, HSP90AB1, SNRPB, RPS6, PSMB1, PCNA, TCN1, UROD, RBM8A, S100A8, SNRPD1, SAT1, HAUS1, PRDX2, LGALS1, CAT, LXN, PEBP1, OAZ2, ANXA2, LUC7L3, SMC4, JUNB, CDKN3, HNRNPA0, ALDH1A1, PRDX3, TMED9, DRAP1, DRG1, RPA3, DHRS7B, HLA-DRB1, SPINK2, RGCC, YBX1, HBB, EIF3H, MAD2L1, CAP1, CHCHD2, SNRPC, SKIC8, LAT2, IMPDH2, MCTS1, RNASE2, GNLY, SEPTIN7, RNF130, NOP58, RPL36, RPL13, TPRKB, CD37, TXNIP, CD59, CCT4, ARRB2, NAXE, EMC3, EIF3D, CLEC11A, MRPL41, CCT8, MIMS2, COX7A2, EEF1D, CCT5, DENND10, TNFSF13B, SH3BGRL, GFUS, S100A10, SH3BGRL3, HLA-C, CD99, RPL14, HPS1, CMAS, HK1, MT-ATP8, GFI1B, TUBB4B, LCP1, RPL19, MPC2, PYCARD, CUTA, ATP5PO, COX8A, SAMHD1, PLP2, CENPW, SIVA1, ZNF428, GTF3A, GPX4, EVI2B, GET3, GSN, MCM7, COX6C, INTS11, TXNDC17, RNASEH2C, KGD4, MED4, MORF4L2, LTA4H, SLC25A5, PILRA, NDUFA8, MRPS17, NUDT1, EIF4A3, BAX, HLA-DPB1, SNRPD3, RPL39, PGRMC2, SERP1, AHNAK, LRRC59, FTL, RPL10, HCLS1, PRSS57, HMGB2, SLC25A6, VPS26A, ATP5F1C, ARPC2, LSM3, CIRSR, ATP5MK, ANXA5, EIF3M, CMSS1, UBB, LYZ, HMBS, TOP2A, NDUFS5, BTF3, LGALS2, MZT2B, RBM3, TMCO1, RNF5, TKT, HNRNPK, SRSF7, RPL22, RPL13A, HNRNPD, RUVBL2, RAD51C, RPS20, HBA1, ATP5MC1, PSMB5, CD68, HLA-A, CEBPB, ANXA3, FCN1, ELANE, NDUFV3, MT-ND3, MRPL35, DDX1, GLRX, DUSP6, HSPA1A, CIAO2B, NDUFS4, TUFM, FDPS, RPL22L1, VSIR, DDX18, SS18L2, CXCR4, SLC39A3, ENY2, NAA38, NUCKS1, PSMC3, CACYBP, S100A6, PRDX1, SRP9, SUMO2, PSAP, PLSCR1, TENT5A, METAP2, ARMC1, NGDN, EIF4A2, RPL29, CTSG, ACOT13, SNRPE, ATG3, RPL36A, ANKRD12, PABPC1, AZU1, GRN, MRPS18B, HLA-DRB5, DEFA4, TAF9, CLIC1, ATP5F1D, ETFA, GADD45GIP1, MRPL20, SERBP1, RPL9, ATP5IF1, MSRB1, VPS29

Column: 13045_2020_941_MOESM14_ESM.xlsx-P37-gene
Caption: BMMCs. We used Microwell-seq on three healthy donors and established the analysis pipeline (Fig. S**1**)  Additional file 14: Table S1. Marker genes of individual t-SNE map
Genes (645): RPL10, CEACAM1, IL32, SRSF3, GYPA, NPM1, PARK7, SLC25A3, ANP32B, BCL2A1, RARRES1, SON, HLA-DPB1, CALR, RPL3, EMP3, SDCBP, RAC2, RPL19, LSP1, RPS3A, GTF3C6, SMIM1, TAFA2, MSRB1, SRP14, S100A11, SSR3, FOS, PYGL, ATP5ME, RPL41, ACTB, MIF, VNN2, ANXA2, RPL36A, INPP1, ATP5MC2, PSMA4, EEF1A1, MRPL13, TPGS2, AP2M1, SLC25A39, RPL15, PSME1, ANXA1, SOD2, CST7, PYURF, LRP1, PSMA3, CD3D, APRT, DCN, TSPO, RHAG, SNRPB, PLEK, ESD, SNRPE, PPIA, HSPB1, MRPS21, SEC61G, LDHA, FCGRT, RPL26, TPT1, LUM, RPS15A, NME1, DNAJC9, RAN, SRGN, EIF5B, SPARC, ATP5F1A, LASP1, NDUFAF3, BPI, NDUFS8, MYL12B, COTL1, CYSTM1, LRRFIP1, MCEMP1, TPP1, HLA-DPA1, CIAO2A, CCT5, MYC, CDK4, POLR2G, CD63, BSG, MYL6, MXRA8, EEF1D, ATP6AP1, ERH, CTSS, NDUFB1, CAT, EIF4A2, PSAP, SNU13, CST3, RAB32, GSTP1, RPL18, HSP90AB1, EEF1B2, JUNB, PGD, MAN1A1, HSP90AA1, RPL24, LCN2, CD55, DEFA3, COX7B, PTGES3, BASP1, TUBB, PLSCR1, CFD, PGK1, UBE2D3, SLC25A6, SPCS1, NOP10, B2M, GPSM3, LSM3, FCER1G, P4HB, DENND10, LTA4H, CEACAM8, RPL38, CACYBP, HSBP1, PGLYRP1, RPL29, RPLP0, FCN1, NDUFB7, JAML, DDT, RPL27A, ANP32A, HBB, EIF1, HLA-DRB5, HBA2, ZNF706, ALOX15, ARG1, ATP5MF, FKBP1A, TMSB4X, MRPL20, C1orf162, RETN, HERPUD1, BTG1, RPS12, SAT1, NFE2, SF3B6, HNRNPA3, SNRPD2, VIM, METAP2, MGST1, RPS3, NKG7, RAB6A, ALOX5AP, PLAC8, TFRC, UQCRH, CTSD, SSR4, DNAJC15, CLIC1, CHAD, CCT2, PDIA6, DEFA4, HNRNPC, ZFP36, CA2, RPS23, SUB1, ENO1, PKM, SPG21, RAB27A, ANXA3, HMGB1, ELANE, SH3BGRL3, RPL31, RPS9, PRDX2, DRAP1, FKBP11, CLEC11A, ITM2B, BLOC1S1, LSM7, RPL5, XBP1, SLC2A3, DECR1, RTN3, ALAS2, TMEM14B, RNASE2, RPS21, RBIS, LYZ, PCNA, RPS6, ITGAM, SNRPC, FTL, CARD16, BLVRB, RPL37, ITM2C, SKP1, APMAP, KLF6, RPL39, NDUFAB1, RPL7A, BST1, RPS19, PRR13, MT-ND1, SERPINF1, RPS27A, PPDPF, CUTA, RPS11, PDCD6, NDUFB11, CD74, QPCT, CSTA, HLA-A, SELENBP1, ARPC2, TXN, ATP5PF, RPL32, OSTC, MYL12A, RPS13, CNN2, TMEM123, RPL21, SERPINH1, H2AZ1, GPX1, RPS10, GRN, DDX3X, EIF5A, CREG1, MPC2, MZB1, SPP1, RPS27L, COX6C, TPI1, ADISSP, UQCC2, SLIRP, PAICS, NCF2, CLC, FYB1, H3-3B, PRDX5, IFITM2, WIPF1, DNAJA1, SH3GLB1, CALM2, RPS24, RPS29, RPL35, SELENOK, ELOC, UXT, CD24, ARPC1B, GNAI2, RPN2, MMP8, HSPD1, CHI3L1, MRPL57, YWHAH, COX7C, NDUFS6, CAMP, NAA38, RPS17, EDF1, SPINK2, PABPC1, SELL, LBR, CPNE3, UBE2J1, IER2, SOD1, LTF, DBI, MS4A6A, RPL18A, RGCC, S100A12, HBG1, HNRNPD, PA2G4, NUCB2, CLEC2B, HMGN1, PSMB5, NDUFA6, AZU1, RPLP1, S100P, LSM5, SF3B5, UBE2I, SVIP, CD164, LDHB, RPL34, CKAP4, CALM1, NDUFS5, GTSF1, OTULINL, SLC25A37, SERPINB1, CD52, SNCA, CAP1, POLR1D, SEC61B, FTH1, MGP, BANF1, TSC22D1, GYPB, CCND3, LST1, RGS19, ATP5MJ, POMP, OLR1, TMEM59, MYO1F, HLA-E, ILF2, SLC4A1, RPSA, FCGR3B, HNRNPH3, S100A8, HLA-DRB1, IFT25, DUT, MICOS10, ATP5PD, UBC, POLR2L, GTF2A2, RAB31, TAGLN2, PLP2, TUFM, SSB, CLEC12A, AIG1, DERL3, S100A6, EPX, APEX1, RPL13A, SRSF2, CSTB, BEX1, PSMB2, CNBP, TYROBP, SLC25A5, AHSP, RPS14, NUCLEOLIN, COX7A2, IFI27, CMTM6, MNDA, ARMH1, HMGA1, FGR, COPE, CKLF, TUBA1B, RPS4X, COL1A2, S100A9, PCBP1, PPP1R18, TMA7, MPO, SPCS3, PEBP1, SERBP1, COX6A1, SORL1, EVI2B, TMSB10, ATP5MC1, RGS2, SNRPD1, MSN, RPS20, APLP2, IFITM3, SNRPD3, TMEM14C, TCP1, EIF3H, RPL36, PRTN3, HMGB2, GYPC, GZMA, CD99, RIPOR2, RBM8A, STMN1, CDA, PRDX6, ARPC5, MYDGF, GMFG, HSP90B1, C5AR1, RNASE3, AK2, EIF2S2, RPS15, RPS2, TXNIP, PSMA7, SNRPB2, AKR1C1, RPL37A, GAPDH, GLRX, RPL11, RPL12, RPL35A, GABARAPL2, CHCHD2, LGALS1, RPS26, RGS10, TAF1D, CTSG, CWC15, CD36, MT2A, SNRPG, RPL23, ASAH1, RFLNB, RPS27, HLA-DRA, PADI4, BEX3, SRSF7, PSMB6, NDUFC2, CCL5, SELENOP, RACK1, DAZAP2, GHITM, NPC2, RBMX, GTF3A, CSNK2B, PCOLCE, RPL23A, ACTR3, HBA1, NDUFC1, CAPG, MGST3, MRPS18C, ATP5PO, RPL10A, TRMT112, GPX4, PYCARD, LTB, XRCC6, CMTM2, SNRPF, ATP5F1C, HSPE1, GUK1, CRISP3, FKBP2, HCST, LGALS3, CYBB, ZFP36L2, RPL8, LCP1, RPS25, VAMP8, UROD, RTRAF, HBD, PTMA, RPS5, FBXO7, COL1A1, SEC11C, JCHAIN, MGST2, RPL27, RPL22, UBXN1, FUT4, RPL4, PPT1, UBE2E1, CEACAM6, VDAC3, UQCRQ, SPN, TIMM13, ATP5MK, PRG3, VSIR, PSME2, GADD45GIP1, PSMD6, TKT, ARHGDIB, RGL4, GCA, CBX3, PRDX3, NDUFB3, HMBS, METTL5, RPL9, FXYD5, COX5A, PRDX1, METTL9, AIF1, UBB, RBM3, RPS18, RPS28, RPL28, GNLY, BOLA3, SRP9, MRPL21, GPI, RPS7, IBSP, TIMM8B, RPL14, BTF3, PPIB, UCP2, ATF7IP2, CD177, MRPL33, SCP2, JTB, CSF3R, NUDC, NCOR2, ATP5F1B, HSPA8, MRPL52, ATP5IF1, NDUFB4, RPL13, LITAF, YBX1, RPL6, HINT1, CA1, PKIG, ATP5PB, S100A4, PRSS57, ITGB2, EMB, PSMB1, RPS16, POLR2I, CCT3, NCF4, RPL30, S100A10, HNRNPA1, CXCR4, SSBP1, RANBP1, POLR2E, RPL36AL, FADS2, NDUFB6, PLBD1, RPL7, RNASEH2C, IFITM5, SLC40A1, HBG2, MYH9, AKR1C3, PCLAF, ATP5MC3
